Paper: PMC9499983
Gene lists read by software from the paper's tables and supplementary files (Rummagene). Names were converted to human gene symbols, whatever the organism studied; row order is not kept.

Column: 41392_2022_Article_1175.nxml--Regulatory_enzymes
Caption: in immune cells in the tumor immune microenvironment (TIME) and their roles in cancer progression.13,418–4**2**  Main functions of RNA modifications on various immune cellsNSUN2RNMTALKBH5METTL3NSUN1N.A.TUTasesADAT1METTL14METTL3, METTL14YTHDF1METTL14, YTHDF2FTOFTO, YTHDF2ADAR1YTHDF2METTL14, YTHDF1MAP2K4, MAP4K4Ebi3hnRNPA2B1YTHDF3METTL3, YTHDF2IGF2BP2TUT7
Genes (14): NOP2, ADAT1, TUT7, NSUN2, METTL3, IGF2BP2, YTHDF3, YTHDF1, RNMT, YTHDF2, FTO, ADAR, ALKBH5, METTL14
